Paper: PMC6775492
Source: Rummagene, which extracts columns of genes from supplementary tables. Genes are given as human symbols even where the study used another organism, and not in the table's order.

Column: Table_1.xlsx-Low_Group-Human_gene; Table_1.xlsx-Low_Group-Human_gene_name
Caption: after 30 days of being fed three levels of CPM-enriched diet are shown in **Supplementary File 1**  List of significant transcript  Click here for additional data file
Genes (12): PGF TRIB1 DACH1 SOCS1 IRF2BP2 GLTPD2 ZNF503 ZFP36 IGF2 SCP2D1 GADD45A EPO

Column: Table_1.xlsx-Medium_Group-Human_gene; Table_1.xlsx-Medium_Group-Human_gene_name
Caption: after 30 days of being fed three levels of CPM-enriched diet are shown in **Supplementary File 1**  List of significant transcript  Click here for additional data file
Genes (103): PSMD2 DNAJC3 RPL6 AGRN NACA MAT1A RPL10 DDX21 ALDH1L1 RPL27A RPL11 RPL7 RPS25 SARDH RPL5 FAH HADHA APOH PFKFB1 COX4I2 BSG ALDH4A1 BHMT RBP2 CALCOCO2 LGALS3BP EZR PDIA6 IFI6 C3 RPS12 HGD MGST1 GGCX NARS1 COMTD1 RPS15A GAMT OAT RPL8 RPS9 RPL27 LIPJ LIPC RPL7A RPS10-NUDT3 AGT RPL4 C4A ITIH3 GSTP1 GSTA3 RPS28 HHIP SCD RPLP0 FGF1 GPI THOC2 ACTN1 QDPR RPL21 COLEC11 FETUB FAAH2 TF CRP CYP24A1 GOT2 RACK1 RPS8 SDF2L1 CETP GLDC DGAT2 RPS4Y2 PZP PGK2 RPS2 MYO1B RPS13 MDH1 RPL26 RPL12 EEF1B2 RPL18A DMGDH RPL23A ALDH6A1 CADM2 NDRG1 GTPBP4 RPS24 GCDH CPN1 RPL3 GNAI2 HSP90B1 RPL13 IGFALS F9 ANXA4 EIF5

Column: Table_1.xlsx-High_Group-Human_gene; Table_1.xlsx-High_Group-Human_gene_name
Caption: after 30 days of being fed three levels of CPM-enriched diet are shown in **Supplementary File 1**  List of significant transcript  Click here for additional data file
Genes (229): CNDP2 ABCA5 MARK2 DNAJC3 IRF2BP2 OGDH ACLY EML2 AADAT PLS3 ZDHHC6 DGKG LYSMD3 PRKD3 SLC25A1 LYAR HSPA5 LIMS1 DNAJC25-GNG10 PRUNE1 ZNF706 ITIH2 EZR SPOUT1 SARDH EPS8L3 ZBTB11 PPP1CB DCK SPR FAH FAM13A ZZEF1 MARVELD2 KIF1A LSS IDI1 MOGAT1 RUNDC3B AFAP1L1 KIF18A MAN1C1 NMRK2 UNC13B MBTPS1 THEM5 FASN HEPHL1 MCF2L RPS8 VMP1 BEND5 ASAP2 DPP7 PIGC MARS2 ATOSB DBT OSGIN1 EIF4E2 UBXN1 ABCF3 KNOP1 RNF180 UROC1 TMEM184B GABRR3 BYSL SMARCB1 H2AC21 TMEM41B GCDH GIT2 VDAC3 HMGCR PSIP1 ACADS RPUSD2 GPSM2 SEC23B SNX6 GRN AKT1S1 TXNDC8 SOBP GINS4 MLF2 SLC27A6 L3HYPDH TRIM2 MAPKAPK5 ACAA2 PPRC1 MRPL46 HACL2 SQLE PDE4A CDK6 TMEM65 SEC61G MMAA GTF3C6 CPZ CCDC138 AGO3 NEGR1 LGALS3BP CDKN2D EBP DHTKD1 CXADR POC1A IL1RAP TMEM97 EVI5L DNAH2 CYP51A1 CCNG2 TM7SF2 SFMBT2 BAG3 HADH MYZAP LIPE PPP2R3B LCNL1 SLC25A2 MDH1 CLIP4 GSTO2 RNF126 SERPINB9 TMEM39B CCDC51 AP4S1 NDRG1 MGAT1 GALNT11 EPN3 GBF1 PACSIN3 GGCX SLC25A32 FETUB HPCAL1 XRCC6 TXNRD3 GPT ITIH3 XKR3 HECA RRP9 WIZ FKBP5 TUBGCP2 SLC10A1 TRPM7 ZNF395 SCD AK7 MBD4 APOF UGGT2 SELENBP1 CPQ ASPG AIP AS3MT TECR PARG PELI1 ILDR1 ZDHHC5 TMEM33 LIN54 OXCT1 ACTN1 TWF1 ZNF367 IP6K2 OSBPL8 DHCR24 SRM TTLL7 PANK4 APMAP NFKBIA CTH CYP2U1 SERGEF SLC9B1 PSMD2 PPAN-P2RY11 ARG1 PAK1IP1 CDC34 IER5 NSMAF SLC24A5 TNPO2 SYNJ1 HSPA13 SUSD6 CHDH TULP4 GUSB FICD DHX30 AMPH GCLM MIS12 PRDM12 ELP4 AARS2 TPCN2 RNF122 ASPA MSMO1 PLCD1 MACROH2A2 TEAD4 AACS CRACR2B POU2F2 BHMT CENPI GNAI2 CYP7B1 BCO2

Column: Table_5.xlsx-Low-Upstream_Regulator
Caption: dose and among the predicted significant upstream regulators in the medium and high groups (**Supplementary File 5**)  Predicted upstream regulators  Click here for additional data file
Genes (166): P4HTM MTF1 EGR2 GRM5 EPOR PLCB1 IL37 DDX20 IL31 NFKBIA CLEC7A IGF2R HTT STAT5B NUPR1 HIRA LRP5 MLX AGT PLAGL2 P2RX7 FABP1 PRDX2 SMARCA1 NELFB EIF4EBP1 FOXD1 ARNT PPP1R15A VDR GNAQ PIK3C3 HDAC8 OGA FOXQ1 DAGLB EGFR FOXO4 CDC73 HIF1A PPARGC1B USP18 STAT5A PLA2G2D PLA2G2E IGF1 SUB1 IL31RA DUSP5 HIF1AN TOPBP1 PPP3CB IRAK4 H4C14 NTRK1 SLC29A1 IGF2 GFI1B INPP5K CSF3 ERBB4 ZFP57 DNMT1 ZMPSTE24 BCL11A CSNK2A1 EGF PITX2 RBPJ SIRT6 DUSP1 EIF2AK3 NT5C2 SART1 GAS6 IGF2BP3 EGLN2 NGF FGF2 VLDLR IRAK3 NPSR1 PAX3 POR IGF2BP1 SOD3 INHBA EPO PTK2B EIF4G2 MAPK8 PLA2G4A SOX6 CXCL8 EREG OSMR F7 DLX3 EIF4G1 ABHD6 SIX5 MGLL NFIL3 ZNF202 SLC22A6 IL18R1 TGFB1 PTCH1 DECR1 THRSP NAA10 MYOD1 LPIN1 MAPK14 SIX1 KCTD11 PRKCD TFAP2B EPAS1 PDGFRB IL19 EGR1 EGLN3 HOMER2 KLF2 SMARCB1 DAGLA MPZ TCF3 IL6R PADI4 MAPK9 BAHD1 SCD TAF6 TRIM8 LAMC1 AKT3 UCP1 IFNL3 GH1 ZNF281 SP1 PPARGC1A SIM2 KLK4 SHH LEP CITED1 CERS4 CUL4B IL15 ZNF350 ZFP36 NOS1 PIM2 ZBTB17 GNA11 TNFRSF4 CNTF NR2C1 BAG1 FLT4 PHB2 TERF2IP IL6

Column: Table_5.xlsx-Medium-Upstream_Regulator
Caption: dose and among the predicted significant upstream regulators in the medium and high groups (**Supplementary File 5**)  Predicted upstream regulators  Click here for additional data file
Genes (379): RORA TCF3 DOT1L MPC1 ABCG5 KLF15 HFE NR1H3 LGR4 PLN TRIB1 APOBEC1 SNCA KHSRP PCTP FGF23 SIRT4 VNN1 ACSL3 ZBED1 ISG15 APOC1 EGF GIMAP1-GIMAP5 GCNT2 STARD4 TP53 GFUS PNPLA8 GPR119 TAOK2 PCSK9 P2RY13 DGAT1 FUCA1 SPTLC1 PEMT ABCB11 UPK3A ONECUT1 CMA1 LMNB1 CNOT7 MAP3K12 GPR12 FMO5 FABP6 KEAP1 PDIA6 EGFR APOA5 HNF1B SLC37A4 CASP1 PHYH NCEH1 SLC4A5 GNAO1 CEBPZ PLAGL2 ADCY10 CCL22 GAST SOAT2 NSUN2 PNLIP NR1H4 EPM2A ATP1A1 SCTR UPK2 SREBF1 MLXIPL TK2 SCIMP DBP BCL2 HOMER2 SCAP NPHS2 H4C16 PSEN1 RXRG ACACB GATM PROC E4F1 FAH PRDX3 LGMN SIRT6 TFAP2A MGLL CYP3A4 DNASE1 SLC13A5 INSR GPR4 EIF3A NR2C2 NPC1 MBOAT7 MTOR NOS2 FOXA3 CCNY MYC ABCB4 CYP27A1 OBP2B HCAR1 GPM6B POR CEBPA ADCY3 IL5 HSPA5 PAPOLB PARP1 CCDC3 BCAT2 ANGPTL6 SLC13A1 UCP2 DIO1 RAB7A NR3C1 CIDEC ENTPD5 C5 CTF1 FOXA1 BDNF POLG CEBPB LPCAT3 SRF SLURP1 NRG1 FLOT1 DHH PPP3CA CYBB HSP90B1 PPBP SEC16B ZDHHC7 LCN2 ABCG8 NELFCD PSMA1 GNA12 ARHGDIA NR2F1 HINT2 LPGAT1 LEP ATP8B1 GHRH KCNJ10 MPZ CNTF SLC47A1 PBX4 TFPI MOGAT2 RNF8 SLC14A1 BSG ANGPTL4 MAFG FLI1 SIN3A GGCX IFNG OSBP PRKAA2 DRAP1 AGTR1 ACOX1 EIF2AK3 NR2F2 HNF1A RICTOR CLPS ACOT13 CHKA NELFE DCX SLC2A8 AQP8 CACFD1 NEU1 ANGPTL3 PDZK1 ADCY6 AP1M2 APOA4 IL11 SEC14L2 FMO3 PEBP1 MLX SLC6A8 MTTP PLAA CCND1 NAPRT MBTPS1 WT1 STARD10 VCAM1 STARD3 KPNA1 LIPG ACOT11 DGAT2 TM6SF2 LDLRAP1 NOS3 PSMB5 APOM NFE2L2 PPARG ATXN2 PDE10A ANXA6 RAB9A REN DNMT1 NAMPT PLA1A APOB ATP2A2 SLC1A2 FOS RPN2 HSD11B1 SCP2 BHMT DAGLA CEL PLA2G15 GRM5 AGT GLA MAGI2 SLC12A1 ABCC6 PLTP FA2H ALB PRLHR RRM2B NPPA MAPT ICAM1 SLC10A2 MYCN FGL1 UBIAD1 XBP1 CSF1 MAP4K4 PCYT1A NELFA NR1H2 ELOVL5 CDR2 CFH EPHX2 LSR SMAD3 ATP6AP2 SERPINA12 MAF1 CD55 APOA1 PPARA LNPEP PRKAA1 SLC2A9 MAT1A NR1I3 SNRK DDI2 SLC34A2 ABHD6 SEC24A CYP3A5 TCF4 GBP5 GH1 DHCR24 SYVN1 SC5D CETP HNF4A TNIK SIAH2 DLG2 SUFU GPAM CITED1 IL12RB1 FABP1 SIRT3 RRP1B RXRA CYP2C8 CYP4A11 TADA3 SGPL1 SLCO1B1 NEU4 GALC MPO PEX2 TRIM24 ADM CYP8B1 SMPD1 NR0B2 LALBA IL3 RBPJ GAMT LIPE ELOVL2 NFIL3 CERS1 CD2AP NR1I2 NMNAT3 SOAT1 KIF13B CLDN2 HP FGF21 GALR3 DNAJC7 ADORA2A UHMK1 DHCR7 PLVAP NOS1 VKORC1 GC AGPAT2 BPNT1 ST6GALNAC2 ACAT1 ERN1 BMAL1 GPAT3 WASF1 HTT STAT5B SAMHD1 GAS7 CSPG4 AR INPP5K MN1 NDST3 RGN ATF4 ABCA1 KISS1R FAAH PML IARS1 DAGLB FLOT2 GJB6 CD59 ZFHX3 SIGMAR1 EPO

Column: Table_5.xlsx-High-Upstream_Regulator
Caption: dose and among the predicted significant upstream regulators in the medium and high groups (**Supplementary File 5**)  Predicted upstream regulators  Click here for additional data file
Genes (365): IRS2 EPHX2 AR CREB1 NCOA5 SIK3 KLF15 ABCA1 SOCS2 TOP2B CHKA SEC24A CFTR OBP2B BRD7 NRF1 AQP8 FOS UCP2 SC5D FASN GAMT MAPKAPK2 EGFR ABCB4 ATF6B LPIN1 SLC34A2 DHCR7 ADCY10 ACOX1 PEBP1 PNLIP ANGPTL4 CREBZF PLA1A NCOA6 CYP3A5 CIDEC GCLM NDST3 RPL22 PACS2 AHI1 THRSP MAGEA11 FOXO4 PLA2G6 ATF4 EGFL7 HOXA9 BCL2 SLCO1B1 EPAS1 FABP6 PLVAP MFSD2A GCNT2 SELENOS ACACB DNAJC7 FGF19 SIRT6 INSIG2 KIF13B FAH MUC1 NFYA NODAL TYSND1 SEL1L NONO RIPK2 HSD17B13 CA4 LDLRAP1 FECH SRXN1 MBTPS1 A2M SGPP2 CYP51A1 FA2H ALDH2 WT1 CSPG4 OSBPL8 ACLY NSUN2 APOM NPC1 GBP5 ATF6 NR1H4 CYB5R4 AP1M2 NCOA2 CD44 PRKAA2 FGL1 PEX5L RPTOR ABCC6 MLXIPL VPS26A RORA XBP1 PCYT2 RASAL3 ONECUT1 PEMT TGFB1 XRCC5 PCYT1A CYP3A4 SPP1 SLC16A2 SLC6A8 MYC SLC26A1 CSF1 L1CAM ATP7B LPGAT1 CETP HADHA ABHD6 CCND1 LAMTOR1 GPM6B FAIM EP300 KDELR1 SCAP DNASE1 PAFAH2 ACSL3 FABP2 BCO1 GRM5 ENTPD5 GPER1 GALC LDLR PCTP FOXO1 RARRES2 GNMT GCK PARP1 EGR2 FOXO3 RORC FGF21 ABCG5 ASXL2 SPARC HNF4A PIGQ FGF4 SRA1 PPBP SLC47A1 BPNT1 FGF10 KLHL21 NR1H3 RGN SREBF1 NR1I2 SIRT2 FN1 AGPAT2 NEU4 DBI ST6GALNAC2 SCD NOS2 DIO1 PMP22 SLURP1 TK2 PLAU ELOVL2 NR1H2 CREM UBIAD1 GATM MMP12 PTEN GCG NR2C2 NR0B2 PON3 OMA1 AGT BHMT APOA5 PDIA6 SREBF2 LEP APOB PDX1 RAF1 PNPLA8 LMNB1 AKAP13 DLG2 CASP1 NRG4 LCAT CNTF DST COL10A1 SLC37A4 RNF139 PDE8A FMO3 UPK3A ADIPOQ OGA FXN GALR3 ESR1 LGMN EDEM1 NUPR1 RGCC SGPL1 SORT1 LCN2 NCOR1 SFTPA2 NFIL3 PML SIRT3 STARD3 GPR4 CCNY CYP27A1 SCIMP PPARGC1B KRAS CLPS TM6SF2 MED13 CLOCK AKT1 HMGCR SOAT1 HMGA1 MAP4K4 SH3TC2 PNPLA2 SP1 SRI NCEH1 MLX KCNE3 HRAS STAT6 ACAT1 TERF2IP NR1I3 DAGLB ARHGDIA SEC16B TCF7L2 OSBP NPC1L1 RAE1 FABP1 CYP7A1 HSPA5 PHYH ZAP70 GNAS SCARB1 PEX2 PRKDC PPARG CLEC4G SLC1A2 YAP1 GPAM ADCY3 PLA2G15 MPC1 IDH1 RIMS1 DDX25 WASF1 NRIP1 PDE10A USE1 KLB SLCO1B3 HSD11B1 ERC1 SEC14L2 INSR PPP1R1A CACFD1 SAA1 NDUFAB1 CREB3L2 MTA2 IL5 HTT STARD10 TRIB1 G6PC1 OSM KCNJ10 KLRC1 NR1D1 CD36 SLC39A14 FFAR4 HINT2 EPSTI1 KPNA1 NPPB NR3C1 ATP2A2 GNPTAB ACACA ARFRP1 MTTP INSIG1 FUCA1 ADRM1 HAO1 MGLL BMAL1 KDM5B ATP1A1 SPTLC2 SDF4 UHMK1 FDFT1 GFUS ERN1 NOS3 PSME3 RAB9A UACA SLC14A1 GPAT3 SLC13A1 LSR POR MPZ DIO2 SLC2A8 TP53 BID TCOF1 PPARA MEDAG INS SLC13A5 FLOT2 APOA1 UCP1
